Source: Rummagene, which extracts columns of genes from supplementary tables. Genes are given as human symbols even where the study used another organism, and not in the table's order.

Genes (48): ACKR3, ADAMTS15, ADM, APOL1, ARRDC3, C1QL1, CA12, CCND1, COL14A1, CP, DDIT4, EGLN3, ERRFI1, F3, FN1, FZD8, GAL3ST1, GDF15, HMGA1, IRS2, ITGB8, ITPR1, JAG1, KCNIP3, KMO, LAMA5, MAL2, MAP7D2, NDRG1, NEDD9, NRCAM, POU5F1, PREX2, PRIMA1, PTGES, PXDN, RAB6B, RAPGEF3, RNASET2, ROR2, SEMA5B, SEMA6A, SLC2A1, SLITRK2, SPNS2, VCAM1, VEGFA, WNT7B
Column: 12885_2021_8616_MOESM1_ESM.docx-2-Symbol
Caption: Transfection of HIF2α siRNA (siHIF2α) and siRNA control (siCON) (Supplementary Table **1**)  Additional file 1

Paper: PMC8344147
